Gene lists read by software from the paper's tables and supplementary files (Rummagene). Names were converted to human gene symbols, whatever the organism studied; row order is not kept.

Genes (5): FOXB1, GAPDH, MAGEH1, NLRP2, TTC3
Column: Table_1.XLSX-Supplemental_Table_3_qPCR-Gene

Genes (82): AKR1C1, ATP10D, ATP6V1B1, BTK, C5orf63, CDH9, CFAP77, CHCHD2, CHL1, CHODL, CNTN4, DIPK1C, DPYD, EFCC1, EFEMP1, ELF4, EYA4, FAM13C, FAP, FOXA1, FOXB1, FOXD1, FOXG1, FST, GNB4, GYPC, HPDL, KHDRBS3, LAMP5, LEFTY2, LUZP2, LYNX1, LZTS1, MAGEH1, MPP1, MYOM2, NDP, NEUROD4, NLRP2, NNAT, NR5A1, NRP1, NRXN3, PARM1, PCDH9, PCDHA11, PCDHGA8, PCP4, PTPRN2, PTPRT, PWWP3B, RARB, RSPO2, SERTAD4, SEZ6L, SGIP1, SIX6, SLC15A4, SLC30A8, SLITRK2, SLITRK4, SLITRK6, SOSTDC1, TEK, TFPI, TMOD1, TRIM61, TRNP1, TTC3, USP51, VAX2, WNT2B, ZFP3, ZNF208, ZNF257, ZNF439, ZNF502, ZNF560, ZNF572, ZNF596, ZNF619, ZXDA
Column: Table_1.XLSX-Supplemental_Table_7_Clusters-Cluster_1

Genes (7): CDH9, FOXB1, KHDRBS3, LYNX1, NRXN3, RSPO2, TMOD1
Column: Table_1.XLSX-Supplemental_Table_8_Cluster1-Genes

Genes (23): AKR1C1, ATP10D, CHCHD2, CHL1, CHODL, CNTN4, DPYD, ELF4, FOXD1, FOXG1, LZTS1, MPP1, NDP, NRP1, PARM1, PCDH9, PCP4, PTPRN2, SGIP1, SLITRK2, SLITRK6, TTC3, ZNF439
Column: Table_1.XLSX-Supplemental_Table_10_Cluster3-Genes

Paper: PMC10865501
